Paper: PMC10123531 (part 5 of 9)
Gene lists read by software from the paper's tables and supplementary files (Rummagene). Names were converted to human gene symbols, whatever the organism studied; row order is not kept.

Column: NIHMS1874945-supplement-Table_S5.xlsx-D1LEF1-Gene_Name
Caption: Model of SOX2 and WNT/β-catenin interactions during NMP specification. See also Figure S6 and **Table S5**
Genes (1315): DACT1, OLFM1, CRABP2, RNF114, MEF2C, INPPL1, AKT3, FRMD4A, INAFM1, WLS, ASXL1, SOX11, SCAMP5, RAB11FIP2, DCP1B, CCDC85C, FUT9, PAX2, HNRNPUL1, VAV3, PREP, SIAH3, GALE, PSMD2, RPS14, FMOD, LZTS1, ETHE1, PPP1R10, ERG, SLC25A39, PDZRN3, YWHAQ, MTF2, NRIP1, NCOA4, SLC30A8, STX5, NOS1, FRAS1, ETFBKMT, RAD51C, INSIG1, ASH2L, SAYSD1, MAP3K1, GPR108, C8orf58, ZNF629, NRSN1, PCDHGC5, RPS11, CACNA1D, CDH5, BAHCC1, MRTFA, SP2, ETF1, PSD, RFXANK, NCR1, LARGE2, EFNA5, MRPS15, ZMIZ1, TCF20, LIPC, CUL1, GIMAP5, SLC20A2, SAMD3, GPR39, PHF5A, SKA1, MEF2D, SLC14A1, PNN, PDE5A, RBM48, FKBP14, TJP3, NRTN, TBX5, CAPZA2, CLK4, TMEM54, RPS6KA6, PDCD6IP, MFSD1, FBXL17, KMT5C, TCF3, EPB41L1, FGF19, DHX8, IER2, CALR, SREBF2, SHB, TPRA1, GPRC5D, PPP1R2C, WDR27, STOX2, TMEM245, ATF7IP, FKBPL, LAMP1, CASZ1, MAGEC2, APLNR, HHLA2, GRM4, TANGO6, CST5, ABI2, S100PBP, GRIN2B, EIF3K, DIPK2B, SLC39A8, PDGFRA, MGAT4B, MFSD12, MXI1, ADAT1, ATF7, EPS15, PHLDA1, SMKR1, FAM228A, EVX1, ZNF395, TCF7L2, CFAP410, CD300H, LRFN3, PDK1, NEDD4L, CCM2, ARL4A, CTDSP1, SLCO2A1, IFRD1, ANP32A, C6orf141, SNX19, SP4, UTP6, CDCA7L, PDE4D, GIP, ARID3B, SLC4A11, EBF2, COQ8B, SLC6A7, PLEKHA8, LRRC8D, RGS6, ZNF649, TFAP2A, KYAT1, GID8, SARAF, KMT2D, BROX, NMUR2, KCNH7, ARF3, ZNF804B, NMBR, KANSL3, C2, BANP, PEX14, TMEM242, PUS10, EOGT, HOXD3, GFRA4, SLC38A8, ZBTB17, NOVA1, STRIP1, LRATD2, CIAO1, CLEC3A, TMEM74B, GGN, FBP1, TENM4, STK35, SNX18, NAA30, ZFP36L2, GLDC, EPHB1, PMP2, NOTUM, MSL1, NDUFA7, RRBP1, EPB41L5, RCAN1, BNIP3, LNPEP, CTIF, ZKSCAN2, AAAS, MAP10, METTL16, DACT2, DCAF6, HNRNPA3, SETD2, GRK3, NECTIN1, SORBS1, CCDC90B, ITGA6, TARDBP, FBXO33, TMEM154, ARL14, KPNA3, RHOBTB3, ZNF219, PYDC5, HMGB4, FBXL7, WDR77, LAMC3, NOX4, KCNH5, TMEM100, GALM, DARS1, ALK, ASXL2, KIF21B, POC1B, SPTBN1, PSMG2, ZIC3, LRRCC1, YTHDC2, RPS29, ZAP70, ABCA1, UNC5B, LRMDA, PLAGL1, ZNF423, RIOK1, SSBP4, UBE2V2, PNPLA6, PPP1R16A, RFC3, ATF4, OGFOD2, IRF2BP1, ANP32B, GCDH, UNC13A, SALL3, TSC22D3, KIF1C, AP1B1, PLPP3, ENPP6, BAZ1B, MTUS1, RPTOR, PLAC8L1, PODXL, REEP4, AGAP1, TIFAB, ATL2, HEXIM1, CFAP46, RAB5C, DNAJC12, RBFOX1, DISP3, TCF4, PRDM15, PLB1, TMEM61, SLAMF8, SPG7, CTNNA1, MYT1L, TIAM1, KLHL29, MYO5B, RRAGC, CDX2, ADRA1A, MTMR8, SLC25A23, ZNF827, CDC7, SLC4A4, GLO1, ST6GAL1, MIXL1, MRO, SHKBP1, SMIM21, LUZP2, AP3B2, GFRAL, MCHR2, GBX2, RTTN, RASL10B, DKK4, CUL2, EFCAB14, SREK1IP1, RBMS2, TBX3, MVB12A, DYNC1H1, NFATC4, VGLL2, TUBGCP5, MAD2L2, AKT2, MCC, STXBP2, EPHA2, KLHDC10, HAX1, TSEN15, RBPJ, TWIST1, EIF3B, BTAF1, CDKL1, CLEC3B, CLN3, BPIFB2, HTR2A, SCN5A, PIM1, UBE2I, EEF1D, HGF, TBX22, SLC12A5, ADSS2, LMAN1, MC1R, SOX3, CNGB3, SOX5, KCNJ4, AMOTL2, AKR1B15, TTLL2, TBX6, TAS2R40, ZDHHC6, CAPNS1, PTPN21, SHANK2, CDK12, GCNT1, CCDC51, BMP2, ABI1, LAMB2, ZNF668, IKBKB, SLC7A9, SLC6A15, RC3H2, KIAA1191, CCDC106, CYRIB, PRTG, FAM47A, CCDC59, HSD17B12, MYBPC1, IGFBP7, SEZ6L, INO80, ADGRL2, PSMD1, AGFG2, CER1, PTGFRN, COA8, NRG2, SEMA3E, BMPER, RPN2, NRXN3, CRTAC1, B3GAT2, ZNF628, TEX2, MKNK2, SLC39A6, VPS51, ZFAND3, CFAP53, PALLD, TAB2, CELSR2, ROBO1, CABP7, SCML4, TACC2, MED22, RSPO2, VGLL4, FGD4, SLC26A6, EML4, PITPNA, RMC1, ATP8B4, FAM53C, SLC35F3, ZMIZ2, CBR4, HS3ST4, SASH1, NSA2, SND1, NSMAF, SLC14A2, NKX2-8, FOXJ2, MAF, PCDH20, BCL11B, SLC41A2, RNF121, SEC24C, PTMA, QRICH1, CDIN1, HSD11B1L, PTPDC1, BZW2, RXFP1, ARID3A, TTLL5, DLG2, CSF1R, ERGIC2, CITED1, TNFAIP8, TBL1X, C10orf105, ME1, FZD8, TLE3, METTL24, SNX15, JARID2, MMRN1, TDP1, SP5, LRRN2, CPSF4, EPHA3, OPCML, SMYD2, HOXD8, SIDT2, RHOB, SEC22A, DENR, CAMK1G, NHSL3, MTMR2, GSTO1, RAB3IP, ZNF519, SLCO4C1, OR5T1, SKA3, SPMIP5, RNF187, RGS17, NWD2, BEND5, EYA1, SLC5A12, C7orf33, SPTB, HASPIN, CPSF3, PLS3, TANK, TAGLN2, FAAH, DNAH2, GGA1, WSCD2, STT3B, BTBD10, HAS3, SYT7, ADGRL1, FLNA, TFAP2C, RASGRP3, INO80C, ZBED11, SCRT2, GABRA2, ZC3H12C, COPS4, KIAA1614, ZC3H8, ARL6IP6, PAK4, COMMD7, PDE4A, PTDSS2, HSPG2, ZFP91, RAB14, PDE11A, URM1, CKM, OSBPL5, MCM5, ZNF790, GRB2, RPN1, TSPAN3, THUMPD1, SYT5, DUT, SLC25A52, SLIT2, UPF3A, ZNF860, CDH18, RPS19, NODAL, MNT, SP7, NFASC, B3GALNT1, ZNF687, NHLH2, BRINP1, MAP3K12, ST8SIA1, MAP3K4, WNT7B, XPO4, DUS1L, E2F6, EN2, RBP1, KRR1, PFDN4, SLC32A1, SRP9, SWI5, ATOSB, SMARCD2, SHISA9, HIGD1A, DRAP1, DDIT4, HUWE1, CPXM1, NEIL1, GCLC, CRACR2A, MYH15, MAGI3, LYRM9, TFAP2D, SMAD5, COL13A1, ATP1A4, HES7, SST, LOXHD1, ZNF512B, PPP2R5B, UROD, FAM110D, NOL12, GSE1, SULF2, STEAP4, NOP14, IFNB1, TCF21, CCND2, CDIPT, LAIR1, USP25, MCHR1, COX11, FST, BICD2, ADARB1, SPOCK3, TLE6, FJX1, EFNB3, LPIN1, SLC9D1, TLR5, GATA4, CCDC174, USP7, FSHR, TMEM14B, TBCA, FOXO6, SLC35B1, CADM2, FMN1, EFCAB11, TESPA1, GNAI1, TMEM33, CDYL, GPRIN3, SLC25A4, TYW5, BORCS8, KCNIP2, CENPU, ACVR1C, PLBD2, ZBTB7B, WNT3, INTS4, SDR42E1, HPSE, BAZ2A, FAF1, GREB1, SALL1, WDFY1, THAP11, VDAC2, POLR2E, MCM4, EXOC6, EPC2, CRYGN, ADCY1, RAD52, MCF2L, ZNF48, TMEM14C, SURF6, SLC25A28, CCDC85A, SPHKAP, FAM53B, EXOC7, IREB2, APBB2, P3H3, ARRDC3, RXFP4, PTPRH, PTER, DERL1, DCAF13, FAM167A, MRC2, NAV3, PHB1, PCNX3, MRPS30, ETV4, PRSS56, RNASE1, ARID1A, CNTN4, BEX3, PUF60, ITGA9, PPP4R3B, ZBTB10, KDM6B, IPO7, TMEM51, KHDRBS3, MBL2, ATR, HAND1, TRIB2, ERICH6, PEMT, HOXB13, RNF24, STXBP4, RIMBP2, PHACTR1, IL16, HNRNPAB, F13A1, PICALM, IFITM3, CFAP299, MAGI1, FOXC1, MIA2, NKAIN2, LMNTD1, TSPEAR, THAP1, GPR26, NEK10, DCTN2, FKBP10, ZNRF3, TMEM167B, BCL9L, NXPH2, USP54, FUBP1, MSMP, NDUFS7, ZNF277, SLC25A10, ERCC6L2, LINGO3, TLL2, KCNC3, ZC3HAV1L, CTDSP2, RPS19BP1, CTNNB1, LEKR1, TRABD, VASP, SHROOM4, KIF4B, MDFI, SLC22A15, GHDC, FSCN1, NKX2-3, YOD1, AURKAIP1, BRI3, CFAP61, HABP2, FGFRL1, PARP11, TAS2R1, RASL11B, ZNF85, DAAM1, BCL2L14, CCDC28B, GBA3, TMEM121B, AMOTL1, XXYLT1, MCOLN1, DMD, POLE, COL11A1, PLCH1, EXT1, CDK18, VPS54, GPD1L, ZNF462, PEX16, CHP1, ABHD16B, USP35, ZMYM3, SPRED2, ZNF251, SUSD1, SLC35D4, SDK1, CHST6, MED1, PAPPA, MGAT4C, AGPAT3, ARMH3, CCR2, SCAMP1, MYO18A, CCDC190, SERPINE2, EED, MYL6B, SSBP2, DENND4A, ATP8A2, ANK2, DCDC1, MAU2, HOXB3, OR6V1, COL1A2, BCL9, SH2B3, C10orf143, MAPKAP1, POM121L12, ZNF18, KAZALD1, UQCRHL, FAN1, FOXE1, ANKRD22, CYP20A1, PRDX2, NPAS1, SMAD7, GRIK3, CSNK1G3, SMARCA1, PDE2A, ATXN7L1, ARL17A, BTG2, FGF9, TNFRSF9, AIFM1, CPD, TRPM1, UGP2, OR10AD1, SLC25A19, PLXNC1, RPS6KA2, PLEKHA6, TSPAN4, ATG16L2, NBEA, EDAR, RSRC1, TEX51, OGA, PSMA1, CST6, MESP1, TSEN54, TAAR2, BARHL1, CDC50B, A4GALT, TRIM29, ATG10, REM2, MAD1L1, ANKRD13A, NEK7, MC4R, NPBWR1, ADAMTSL5, GLI3, SLC30A3, LSR, LHX4, PDE8A, PPP3CB, SPSB2, SERINC3, SIPA1L2, PSMD3, FAM20B, DYNC1I1, ENPEP, KIAA1549, VENTX, SHISA2, SLC7A14, B3GNT5, DEFB132, CDH4, TSPAN5, UPB1, IMP3, OCEL1, PRAG1, SDK2, NFU1, C6, NOG, FIBIN, XKR4, HDAC5, APCDD1, MRPS23, ADRA2C, FBXW5, LRPPRC, SH2D6, ZNF532, YJU2, HNRNPD, TRAPPC9, MGST1, ZNF609, PABPC4L, CDH8, CDX1, GLI1, MDH1B, PPP1R9B, DSG1, NSUN7, CEBPA, ALPP, MESP2, DKK1, PSMG4, ATXN7L2, INVS, INAFM2, ROR2, RBBP5, FBRS, HYAL2, STX18, PIGM, MTFMT, ROBO3, ID3, TP53BP2, TNS4, WDR43, FH, FRMD1, STPG4, SMG5, ZNF703, METAP2, RWDD1, LGI1, SRD5A3, BOLA3, ZNF416, UBC, BMAL1, KCTD11, RPAIN, ZNF536, SPO11, GABRG2, TMEM158, TOX, WIZ, CELF3, MPP2, TBL1Y, PARD3, SAMD5, PPP1R17, CLEC18B, SATB2, LRRFIP1, CUX1, DAB2IP, WWOX, CRISP1, GJC3, NDUFV2, ZZZ3, NUCKS1, PHETA1, RAPGEF1, LRRC32, AIF1L, CNTNAP4, HSP90AB1, FLCN, LARGE1, DNAAF10, CNPY1, WAPL, GTPBP2, FBXO46, TBC1D14, CCDC63, ZNF236, LZTS3, HACE1, ABCA7, PACS2, LRIG1, SPACA3, AKAP11, SLC2A14, IMPG2, USP3, PDK2, MEPE, ZFHX3, YIPF1, VSNL1, GPR4, ATOH8, STX3, CLDN9, FAM135A, GPD2, INPP5A, TCF12, HRH2, KRT8, SLC22A11, ANTXR2, DPH1, GGTA1, SLC4A2, MBNL1, SHE, DAB1, NCAM1, NDST1, INPP4A, PDHA2, MGST2, TRIB1, TRNAU1AP, CNTFR, DHX36, DLAT, ZDHHC17, PARVB, SLC8B1, NOL4, PTPN2, PAX7, P3H4, CNTLN, PLEKHH3, CUEDC2, INTS9, RAB32, OLFM3, WWP1, ZNF521, CTSO, TUSC1, PRKX, ANKFY1, RBM20, OPTC, RANBP9, LRFN5, CHAF1A, XPC, DAOA, KCNN2, ATPSCKMT, TBKBP1, NES, SH3RF2, CIP2A, MAPK14, KIFAP3, GPR37L1, SPAG16, VAMP8, GNPDA2, SHISA5, CYB5D1, DNM1L, TRPC7, INSC, TUG1, PSMA6, RPL26, BHLHA9, GRM2, RAP2B, XIAP, TMEM134, CDK5RAP2, PSMB1, CDH2, MATCAP2, TBX4, IFT56, ZNF524, FCSK, LRRC1, ZNF689, CA11, CMC1, EPHA4, SPATA13, MYF5, KLF15, CHST11, GLUD1, SLCO3A1, TBC1D21, GIT1, LMX1B, TPST2, EMX1, SMARCA5, NBAS, TENM3, STK31, ITPRIP, CDKN2AIP, DENND1A, ETV6, TMEM18, GPAM, TXN2, ACTN4, PPP1R13L, PLXNA2, TRIOBP, SALL4, MKX, KATNAL1, MAP2K2, SCAND3, UNC5D, EIF4ENIF1, UHRF2, PPCDC, MOS, SEC23IP, BCL11A, RAI1, MDH2, ABCC1, GLRX3, RAPGEF4, CNTN5, DSC3, OTUB2, CBX6, TRABD2B, TMEM132A, KHDRBS2, SPACA5B, MFAP3, RANBP3L, CA4, DLC1, ZNF692, LRCH4, HOPX, FAM89B, SOX17, NDRG3, KEAP1, PSMD5, SMC1B, SPATA24, RSU1, TIPE3, CHODL, RPS12, INHBA, ZFPM1, NYNRIN, PCGF5, SLX4, CYP26B1, SNX32, SNX16, ERCC4, RGL2, UQCRC2, LYPD6B, RPS2, CPPED1, CYB5R4, EOMES, FEZF2, MEIS3, NTMT2, KDM2B, WNT2B, KIAA1217, TNFRSF19, GLCCI1, TMTC1, RYR3, C19orf53, DDX10, CEP112, LGR5, SYT1, CFAP92, CHMP1B, KLLN, NCOR2, SP8, NKD1, ZNF496, ZDHHC8, ZSWIM6, KCNJ5, TMEM260, DDAH1, TMEM132E, BCOR, SMAD6, USP36, TLK1, MKKS, FAT1, EPHA7, DMAC1, NPHP4, GPR32, RDH14, AFF1, KBTBD6, DNTT, VMA21, DFFA, SLC22A16, TMEM132D, HDGF, CAPN14, AXL, PXK, CSMD3, TNIK, KLHL25, GAB1, KIF2A, ZFP1, DUSP26, NRP2, ARRDC4, RBM39, YARS1, FAM9B, COX7B, CCBE1, FYN, FOXB1, MRPS11, ZCCHC2, CITED2, ARX, PRDX1, HIVEP1, GINS3, MAK16, ECT2, PAQR8, CUEDC1, INSR, LBR, SMARCA2, CRYBB2, ICOS, INPP5B, LEF1, SH2B2, STKLD1, CCT8, TSSK4, RPL12, ECHS1, SLC25A11, ZFP64, AXIN2, PIK3R3, ST6GALNAC5, DPH6, HINT3, SFRP1, CCND1, WDR45B, SNRPC, ZNF839, NR5A2, SGCD, IQCE, AJAP1, EGFLAM, TRIM24, WDR81, PEX5, HPGDS, RNFT2, CXXC5, CEP120, EWSR1, SH3PXD2A, EYA4, INTS10, ADAMTS9, COTL1, RAP1A, BRD3OS, KLHL24, PPM1H, ELAPOR2

Column: NIHMS1874945-supplement-Table_S5.xlsx-D3LEF1-Gene_Name
Caption: Model of SOX2 and WNT/β-catenin interactions during NMP specification. See also Figure S6 and **Table S5**
Genes (772): SLC12A5, ODF1, PPP1R9B, TNFRSF19, CECR2, RBX1, HNRNPA3, LRRC23, SNX18, ATOSB, CDIPT, ZNF704, PPP1R13L, ATL2, NDRG3, TIAM1, NSMAF, CUL4A, NXPH3, DNTT, CTDSP1, FABP5, SLC25A23, INPP5B, BIN3, RCAN1, GLI3, EHMT2, TAGLN2, PRAG1, ZNF165, LZTS3, SCN10A, DENND1A, CDH2, ARHGAP24, ETV4, REV1, MAD2L2, PPM1H, CHRNB4, TNS4, KDSR, SH3PXD2A, NEU3, RPS11, TMEM225, ITGA9, SLC25A39, INO80C, POC1A, ZZZ3, CGNL1, RPE65, CCDC182, FBXO9, P3H4, HSD17B12, ACVR2A, FIBIN, PODXL, ZNF219, TRIM42, ABCA1, ZMYM4, ZNF764, PDE11A, MOB3A, ELAPOR2, SOCS2, CCDC85C, CCDC106, PAPPA, KLF15, HEXIM1, TMED1, RCBTB2, CDH9, FKBP14, CDH4, STKLD1, NACC1, VMA21, LRPPRC, SYNDIG1L, HTR2A, GNG2, HCN1, SEC24B, ARID3A, TRABD, LRRN2, QRICH1, PIGM, VEGFA, KCNJ4, DYNC2I1, GCDH, SH3RF2, ZNF462, DPP10, LRRC32, LGI1, MDH1B, PRDM1, OR6V1, SLC8B1, SMG5, MAP1LC3B2, MRPS23, EPB41L5, GLDC, CEBPA, ZNF416, ZNF804B, PKN2, PITPNA, CENPM, DENND4C, CHSY1, EPHA3, RC3H2, RASL11B, NTPCR, DNAH2, HEMK2, PAX2, PRICKLE1, XXYLT1, IL22RA1, THNSL2, DFFA, ST8SIA1, RFXANK, NDUFAF5, HHLA2, GALNT15, IER2, SLC30A8, PUF60, TPK1, CALM3, MPPED2, PSMD3, C13orf42, DRAP1, DCD, ATG16L2, SUB1, MSX2, NREP, RNF187, USP3, RIC1, ATR, SKOR1, UBE2I, UVSSA, AXL, PNPLA1, CSTPP1, WIZ, CCBE1, LRCH1, DUSP7, OPCML, ANKRD22, TENM3, CTNNA1, NSUN7, FAM20B, DOHH, EIF3B, NEGR1, GRIK2, SLC35B1, CDCA7L, NOP14, WDR27, KMT2A, ASH2L, SPSB2, FBXO46, PRR14L, ZMYM3, CUEDC2, LGR5, MFAP2, SALL1, MDFI, MSGN1, CDC42SE2, BCL9L, RAPGEF4, TMEM14B, C19orf53, SCD, CYRIA, SLC22A15, NAV2, SRC, SCN5A, TMEM245, ZNF628, S100PBP, APEX1, TSGA10, VASP, RRBP1, SNRPA1, PLEKHA6, RIT2, ZNRF3, KDM6B, NRP1, CDK18, COLEC10, FAM89A, COPS4, CYRIB, HOXB1, FST, MAGI1, PDHA2, RANBP3L, SMPDL3A, ETFBKMT, ZNF609, PTDSS2, TBL1X, FRMD6, CENPU, TMEM132E, CRB2, SNRPC, RPN2, ZBTB10, BTAF1, SLC2A14, TECRL, ZNF703, DPRX, MIEF2, MCFD2, DCTN6, PDCD6IP, RDH14, PLAGL1, PCNX3, POM121L12, LEF1, BRD3OS, AFP, ARID1A, LRATD2, CHAF1A, ZNF692, SHANK2, HUNK, PSMA1, LRRTM4, SLC8A1, TBC1D14, BCAS1, DDX18, PNPLA6, NRXN3, POC1B, CDK12, YTHDF2, ARID3B, NACC2, SCRG1, CLN3, MEAK7, ZNF687, SPRY1, PATJ, GHDC, ITPRIP, ZNF621, PTPRG, MED22, ITGA6, IQCE, TMEM135, FGF9, LMX1B, CA11, KLF9, CNEP1R1, C18orf63, LRMDA, TEX13C, PHETA1, AMOTL1, CHD6, EBF2, CACNA1E, COMMD7, RGS13, FOXB1, ATF7IP, ME1, FKBPL, CLVS1, RNF19A, NPAS1, LRP12, SDK1, LYPD6B, BAHCC1, CDIN1, USP39, VPS54, ABLIM1, ZNF507, SATB2, SPAG17, WLS, GCM1, AURKAIP1, SOX17, ARAP1, ZFAND3, ZFPM2, PHLDA1, CACHD1, SPTB, SORCS1, DMRTA1, BAP1, MRAP, RP1, KCTD11, LIN54, PLEKHG3, SLC2A3, MAU2, SLC38A8, MED1, ARL6IP6, ZBTB2, TAS2R1, RBPJ, MTCH1, SPANXN1, REM2, FAM3C, STIM2, IREB2, ATXN7L2, ZDHHC6, ABHD17A, ARID5B, ANGPTL2, GATAD2A, ZBTB22, GIT1, TSPAN4, DKK1, ANKRD13A, UBC, KEAP1, MMAA, SUMF1, GREB1, CFAP70, C1orf87, KMT2D, TRIM24, MAD1L1, PAPSS1, GRB2, GPR161, PALM2AKAP2, GANC, EPS15, CTNND2, TRIOBP, PAQR8, TUBGCP5, SLIT2, INTS10, RAB17, AKT2, FBP1, LNPEP, ZNF668, CHD7, PAGE1, ATRNL1, CABLES2, JARID2, TLE1, LHFPL3, C10orf143, RNF44, PRDX1, TMEM132A, GPR19, USP35, AXIN2, MEMO1, TAOK3, WDR45B, ZAP70, NEUROD2, RNF114, CAPNS1, ANKRD44, AMOTL2, RBBP8NL, RBM17, DCC, BCL9, AP1B1, DENR, FBXL14, DNAH6, PPP2R5B, SLC25A44, SKA3, OR10AD1, ZFHX3, SERINC3, KIF21B, CC2D2B, IRF2BP1, CADPS, ELOVL7, KHDRBS2, NXNL2, SETD2, DENND4A, EMX1, AP2M1, TRAPPC9, DHFR2, SGMS1, EVA1C, EFCAB14, THADA, FBRS, SEZ6L, TBX3, SAMD11, SULF1, COLGALT1, SP5, E2F6, RNASEK, SPACA3, PTPRH, FMOD, SLC35D4, TMEM18, SERPINE2, INPPL1, OGFOD2, FZD7, FAM222A, MOK, NRP2, TTC39B, MYLIP, SULT2B1, FAM171B, SLC25A28, SAMD5, SMAD6, TDP1, FAM228A, OGA, VPS13D, TMEM38B, ETHE1, ERCC6L2, FAM170A, USP36, NOS2, CACNA1D, PPOX, PEX13, WDR64, IL10, TTLL5, TXNDC5, RELA, COG2, GADD45A, INO80, ADRA2C, KCTD6, EIF2AK1, DCTN2, SKAP2, PABPC4L, ANKFY1, RIPOR2, DDX59, PDGFRB, ERAP2, KYNU, TSEN15, COQ8B, HASPIN, RSRC1, LYRM9, PARD3, SLC26A6, TMEM14C, PMAIP1, NOTUM, C6orf141, ICOS, SUPT5H, FAM204A, VGLL4, HMGB4, HYAL2, ATF2, FOSB, NFATC4, HIGD1A, CDX2, RPS19, MNT, IPCEF1, SMARCAL1, TP63, ENOX1, TUT7, KANSL3, AP5M1, RPL22, ZNF395, SLCO4C1, PTPRT, MTMR2, CNPY4, KCNS1, TXLNA, MDH2, BZW2, IL36G, LSR, NMUR2, REG3A, GAB1, PLEKHH3, SNX16, CHMP1B, OSBPL5, GALM, OCEL1, ARMH3, CDCA7, SSBP2, CPD, RGS5, MRO, ZSWIM6, FMN1, GGA1, REEP4, COL1A2, RMC1, SCARA5, PDK2, THOC1, MACROD2, ARF3, NOG, MFSD12, RSU1, NCAM1, GLUD1, SIDT2, PRMT2IP, CAPN14, ZMIZ1, SNX15, RGS3, CXADR, RBBP5, PXK, ABI2, SREBF2, DYNC1H1, MAPK14, PLBD2, FAM135A, HAPLN1, DPF1, EXT1, HSP90AB1, TLE3, DISP3, SREK1IP1, PPP6R1, SYT7, ADAMTSL5, MYRFL, KLHL29, BAZ2A, PSMG4, ALPL, MTA2, SHQ1, FAM167A, ATOH8, LRIG1, BANP, KRT9, DYNAP, FAM89B, DCAF4L2, NHSL3, MADCAM1, PTMA, CCT8, TRPC7, MYL6B, IQGAP2, SMARCD2, USP32, PSD, PDE8A, SYT1, CREB5, DPH1, FAM53C, PPP1R2C, CDH22, INHBA, TARDBP, CCDC174, DMAC1, RNPS1, KDELR2, LRRC8D, BMF, ASXL1, RAB11FIP4, COL6A3, BDNF, DLGAP1, RIOX2, COA8, ATAD3A, FCSK, LENG9, CPXM1, MPP2, SLC36A3, TRIB1, LRRN4, LBH, PTPRB, PRDM15, TJP3, ANKRD55, MAP3K12, ELP2, LIFR, LPIN1, ADGRL1, GAS2L1, TTLL4, DAB2IP, LMNTD1, VWC2, HDGF, MTF2, PPCDC, MINAR1, PPP4R3B, CPPED1, RAB11FIP2, ROBO1, MMD, UTS2, IMPG2, GTPBP10, FBXW5, SOS1, STK35, CA4, MAP4, SPATA13, RWDD1, PHF5A, PACC1, ENPEP, RBM20, ALK, CBX6, CELSR2, CLDN23, LGALS12, SHISA6, VKORC1, TSEN54, CFAP61, FLNB, MCOLN1, PFKFB3, MGAT4B, PLXNA2, PEX5, GON4L, LMAN1, CASZ1, KCNH5, CDYL, TCEA1, GFRAL, YOD1, MFAP3, DGKD, MYBPH, TPRA1, CYP2R1, USP12, MEF2D, INCA1, NPFFR2, PPP3CB, SSBP4, KYAT1, DAAM1, COL5A2, INAFM2, MTUS1, CCDC57, IRX5, EN2, MMP16, WWOX, LYZL1, HIPK1, DTNBP1, PLEKHA8, PPP1R2B, RBM39, TEAD1, CUL2, SMARCA2, SCML4, HTD2, TEX2, RPS12, RHBDD3, FLYWCH1, MAGI3, HROB, ZNF423, CHP1, ZNF524, ZBTB7B, KLF5, WASHC3, VAMP8, GATB, USPL1, SNTG1, CPSF4, YIPF1, RHBDL2, FRMPD4, MRPS17
